Gene lists read by software from the paper's tables and supplementary files (Rummagene). Names were converted to human gene symbols, whatever the organism studied; row order is not kept.

Genes (34): ADAM7, ALB, APOL1, APOL2, BCL2, CD36, CD4, CHN2, CTNNB1, CTSB, CTSD, CTSL, DPYSL5, HP, HPGDS, IFNG, IKBKB, IL10, IL6, LAMC1, LGMN, MAPK4, RAB18, RBSN, REN, RPLP2, SERPINH1, SHH, STX6, TFRC, THBS1, THOP1, TMSB10, VAMP8
Column: Table_1.xlsx-Network_Fig6-display_name

Paper: PMC10941204
